Paper: PMC12096590
Source: Rummagene, which extracts columns of genes from supplementary tables. Genes are given as human symbols even where the study used another organism, and not in the table's order.

Column: 12935_2025_3813_MOESM1_ESM.docx-1-Antibody
Genes (7): GAPDH MDH1 MDH2 PDPN POU5F1 PROM1 SLC25A11
